Paper: PMC9579347
Gene lists read by software from the paper's tables and supplementary files (Rummagene). Names were converted to human gene symbols, whatever the organism studied; row order is not kept.

Column: DataSheet1.xlsx-Suppl_Table_1-Gene_Name
Caption: Click here for additional data file
Genes (99): ACSF3, DNAH9, THYN1, RHPN1, CACNA1D, FAF1, NID2, UBE2B, ANKDD1A, ASAP1, TRIO, OPCML, AMBRA1, FBXO31, NT5DC2, NINJ1, ARL6IP1, NTM, JAM3, NR3C2, REC114, POP1, CNTN6, GRID1, VPS26B, PCSK5, SKP1, PDE5A, MYBPC1, SLC43A1, LCLAT1, NUP133, CDKL3, DCC, PPP2CA, FANCA, STAB1, ACTA1, FCHSD2, PIK3C3, PDE4DIP, TCTN1, P3H2, ACAD8, PRMT3, MAPK10, IGSF9B, VRK1, KCNK10, IGSF3, WASF3, COL22A1, COMMD1, PRKCZ, KATNIP, ZC3H3, MATN2, BRAF, PHF20, PPM1D, ALK, ABCB10, MSI2, URB2, PDRG1, PSMB7, ABCA10, DLGAP1, GAK, SEC63, ABCA5, SCPEP1, B3GLCT, SLC22A15, NUMB, EEA1, JPH3, CDK5RAP1, VDAC1, PTPN4, AKAP1, WNK2, ASTN1, PHF2, MAP3K4, LMF1, NIPBL, SMG6, STXBP6, FOXJ3, KIAA1549, ALDH1L2, NCAPD3, KLHDC4, CRTC3, COIL, SGCD, GNPTAB, SEC24A

Column: DataSheet1.xlsx-Suppl_Table_3-Gene_name
Caption: Click here for additional data file
Genes (74): THYN1, SGCD, SLC43A1, ASAP1, ASTN1, AMBRA1, NR3C2, DNAH9, PRMT3, CDKL3, ALK, PPM1D, FOXJ3, STXBP6, SEC63, MATN2, IGSF3, SCPEP1, SLC22A15, SEC24A, KCNK10, MYBPC1, COIL, MSI2, PDE5A, NT5DC2, POP1, SKP1, ACSF3, ZC3H3, PSMB7, TCTN1, FCHSD2, TRIO, MAP3K4, DCC, FAF1, NTM, ANKDD1A, MAPK10, ACTA1, ALDH1L2, NUP133, VRK1, LMF1, CNTN6, FANCA, BRAF, ABCB10, URB2, ARL6IP1, NUMB, COMMD1, RHPN1, FBXO31, ACAD8, EEA1, KLHDC4, JAM3, AKAP1, LCLAT1, GDNF, SMG6, NCAPD3, GRID1, JPH3, NINJ1, IGSF9B, STAB1, PDRG1, WASF3, NIPBL, NID2, CRTC3

Column: DataSheet1.xlsx-SuppTable_6-Gene_name
Caption: Click here for additional data file
Genes (1681): OXCT1, DUS4L, KMT5B, PDHA2, RAB44, SEC61B, STOX1, ETV6, EXOC2, ZNF831, ZFP42, SGCB, HOGA1, HHLA2, VAV3, TM6SF2, RGS20, SERPINE3, PLAA, CCDC42, MPL, IVL, CD226, JAK1, GAS2L3, RPGRIP1L, NXPE4, CCDC190, DPT, TP53INP2, HNF4A, CCM2, AOC1, TNFAIP8, CD180, CCDC30, MFN2, SNRPB, PLA2G4A, THNSL1, MC5R, TRAK1, NLRC4, SUPT5H, TRIM69, BACH2, SCML4, SRPK2, MYRFL, TNPO3, STAMBPL1, NSMAF, STIM1, GGT6, GPR158, THOC5, SOSTDC1, CDKL2, COG3, GJA10, LSM6, SLC22A13, GPR33, PEX11A, PDE1B, IL34, SNX1, COPZ1, PDE4D, XIRP2, PLAC8L1, NRSN2, RASSF8, IL1R2, ACSL5, DCT, ELOVL1, MAP3K20, SYTL3, CNOT10, SAMD4A, TRDMT1, VEPH1, TTC12, NOS2, MOB1B, THRSP, CHD2, SIRAL1, MRPL43, METAP1D, CLEC5A, SLC28A1, PPP1R8, CEP85L, RAPGEF6, SLC25A25, JCAD, UCP3, SMIM3, CAPN3, ALOX15B, SRP54, PSMD9, TGFBI, NHLRC2, NKAIN3, SPN, SERPINF1, KLRG1, TMEM139, DBX1, KCNQ5, UQCC1, NCEH1, PCNP, SNAP25, MS4A3, ZSCAN5B, TAAR2, ZFP57, ICAM2, MVB12B, INPP5D, DHODH, EYA3, TRPV6, NSUN6, IP6K1, TMEM184C, KALRN, MORN4, HDC, SMAD5, PSMD2, MOBP, TNF, KIF16B, ANO6, NCR2, CAMK1D, AFG1L, PAN2, CC2D2A, PHTF1, HSD17B13, TACO1, RTP4, PRRC2B, MOGAT3, RABGAP1L, CYP1A1, GRAMD1C, PIGF, SLC10A5, ANK2, DTX3, GRK5, SCEL, ZNF287, AKAP13, ARHGAP17, LAIR1, S100PBP, TRPM6, CDH17, SPARCL1, ZMYND8, RPH3AL, TMEM45A, TYW3, RFX4, KRT1, PAFAH1B1, SPEF2, IRAK2, DAG1, ABHD14A, SHC4, STPG1, ZEB2, TRAPPC9, PNLIPRP3, SPATA18, ARHGEF3, UNC79, GJB5, CLIC5, PDE10A, IREB2, ETV3L, ARMC8, SPATS1, BCAT1, LSAMP, OBI1, CMTR2, RNASE4, TSPYL1, IFI44L, RABL3, FBXO40, SLC45A4, PIGBOS1, MYRIP, CTSE, ZHX3, GYPC, CTC1, PRNP, STX11, APCDD1L, ATMIN, ARHGAP31, EPS8L3, GTF2E1, CHMP2B, DISP1, RMDN2, SYT16, SH2D4B, MIA, KRT24, CDC14A, LAMTOR3, CRY1, SERPINA10, FOXN1, S100A12, ARHGAP40, CILK1, FBL, HTR3B, NEK11, FAM135B, SUMF2, CLDN14, FBXW2, BLOC1S5, FBXL2, ERCC6, UTP20, ACTBL2, SMAP1, KCNJ15, FASTKD1, FBXL22, COX7A2L, FGF10, CIITA, CEP128, TAMM41, NDRG3, XRCC4, INO80C, TNC, NECAB1, HEMGN, RAPGEF4, DDI1, VPS13D, COX6A2, PRPF40A, DDR2, RIOK2, MBOAT2, SLC11A2, PROSER2, AMTN, PON3, TSGA10, PCYT1A, C1QB, IL22, IZUMO1R, SCNM1, ATP9A, LARGE1, DDC, VPS33A, DPP10, FER1L5, PSTPIP2, GOLGA3, SERPINB12, DPYS, CLEC4E, ANXA4, PPFIBP2, ZMYM1, TBC1D1, MYO16, RRM1, CTXN3, RHOJ, KIAA1614, MSMB, SLC45A2, FLACC1, ZPLD1, ADGRG3, NEURL3, KRT14, FRRS1, ERICH5, LMNTD1, BPIFC, PTK2, MINDY4B, STAM2, HDAC4, KLK7, LY6G6F, ZC3H14, BMP10, DHRS11, SIPA1L1, ETV1, PLEKHA5, DSTN, HAND1, PNPT1, RPS3A, NRXN1, HOXA1, GPR6, ESR2, METTL16, LRRC55, RGS4, RTN4IP1, PPFIA2, XPNPEP1, NAA15, EPB41L1, HVCN1, SCN2B, PHF21A, DIO2, MYF5, PLEKHS1, SHANK2, PHTF2, MGP, SLC17A2, PSD3, KIAA0319L, FAM229A, STEAP3, RGS7, HERC6, VAMP1, ADGRF4, PPFIA4, PDSS2, LY6G6D, PRMT6, P2RY2, PSMA6, ABCG2, AQP4, SPATA13, CRYZ, ZC3H12D, P2RY13, LDLRAD4, SFTPD, ZNF133, P2RY12, DGKZ, IKZF4, GIN1, NLRC3, TSPAN9, DOCK10, PLEKHG3, ENOX1, MAPRE3, CD96, TMEM44, RBP3, INSC, ATP9B, ZNF202, PC, TMEM236, APOA5, GYS2, IL1RN, FRY, TBPL1, C1R, C8A, DAB1, CCDC27, SLC7A14, SLC34A1, ZNF146, SLC5A12, MTUS1, NPC1, NPPB, LAPTM4A, ADGRG5, MED13L, ATXN7L1, SSH2, DLGAP1, MGA, CD1C, GTPBP10, ITGB2, CDH23, BDNF, ST6GALNAC3, CDH12, P2RY6, OLFML3, NCR1, KYAT1, HIGD1B, RNF25, SMKR1, GPNMB, CCDC88B, CP, PPP4R4, LETM2, JPH2, AKR1C1, COQ9, SERPINB13, BASP1, MTMR2, ZNF594, PIP5K1A, ZNF214, KIF2B, GLDN, CCN4, PPARD, C8B, PXYLP1, SERPINA9, GALNT8, NCK2, UBLCP1, PIP5K1B, WDPCP, ATP10B, CCDC43, ERC2, TRIM26, EME1, TMX3, ELMO2, CAMSAP2, GJA8, DAAM1, ZNF582, AGO3, CALML5, MAP3K7CL, ERN2, SUOX, AIM2, DOCK2, INSYN2A, ACYP1, CC2D2B, COL28A1, CRACR2A, SCUBE2, SPIC, USP6NL, AKAP12, FEN1, FOXRED1, HMOX2, HPGDS, BEST3, MED31, ALG5, ZNF385B, CFAP69, NDUFA12, FAP, UTS2, LYRM1, ATP6V1D, GJB6, TCHH, ZNF19, CREB5, ZNF263, RGS6, TMEM269, ZNF699, RPS6, CBY2, OSTN, GHR, UBE2G2, SLCO2B1, PTPRD, HOXA10, IGSF11, CTNNA3, HMCN1, MMP8, CCR6, CCL3, OTOL1, SPMIP8, FAF2, GP5, DNAH1, ROBO2, TEP1, BTN1A1, DUOX2, LIMS2, TNIP3, EEF2K, UMODL1, SLC12A3, SCMH1, NUP210L, NCF2, ANKRD6, CSF3, ABI3BP, BLOC1S6, MAD1L1, DYNC1I2, TBX19, DAPL1, ANXA13, RNASEK, FGL2, CCN6, SLC38A4, HELLS, STK32A, SRFBP1, VIPAS39, RETREG1, DHX57, CERS6, F2RL2, MEIS1, ZNF608, MYOD1, CREBL2, NUP155, SOX5, TIFAB, UQCRC2, VTCN1, KLHL2, MAPT, ZNF180, GPHB5, PPP1R12B, EXPH5, GNG12, WDR77, ZBTB34, DNMBP, SLC9C2, WWP2, PAFAH2, TMEM167A, SERTAD2, ZNF573, SERPINA5, PTGR2, FMNL2, ORMDL2, PSMD14, SLITRK1, FKBP11, COG5, AFAP1L1, PRICKLE1, ZBTB38, VSIG8, SIAH3, MRPS23, NCAM1, DYRK4, SMPD3, FBXO38, NFYC, STXBP6, BBS7, TEX44, EDRF1, ATG10, TAFA2, IFI35, SOAT1, LRRC8D, GPD2, KCNE1, MECOM, AXL, SDS, DCLRE1A, KDM4C, FGFR4, SMC6, NAGS, PGAP4, KCNJ5, KCNV1, MAPK10, NMNAT2, ACSL1, INO80B, KIAA0319, ICOS, CHMP4C, EAF2, FER1L6, ANGEL1, WDHD1, KLKB1, TMEM54, FEZ1, AZI2, RNF180, LRRC52, DGKG, POM121C, KCNA10, OVGP1, MYO1H, RPTOR, YWHAE, GSDMA, IRF2, PTGS1, PMAIP1, CCDC18, PDZRN3, IFT74, STAR, QPRT, RBSN, PKD1L3, JAKMIP1, ATP1A1, GAB1, LYSMD3, WIPF1, ADGRF3, MOB2, ADAM19, GRAMD1B, ERG, CCDC66, PPA2, TRPV5, PPP6R1, CDH11, COL17A1, DDX39B, PDLIM1, CCL26, KIAA0040, THOC7, CASQ2, ESRRG, LAMTOR5, MAP2K1, FBXO36, TPST1, PHACTR4, GINS3, TBC1D9, IFT22, DSC1, C1QTNF3, PSMB4, PNISR, LOX, DTNB, HERC2, NME9, PTGDR, TYW2, GALNT15, ARMC3, EEF1E1, SACS, MFAP3, DLEU7, ZNF32, SFRP4, NALCN, RXRG, BCAR3, CA6, CMKLR1, PRSS55, IPO8, TBX15, ODF2L, PLAC9, GGCX, DHH, ACP3, SPATA32, UFSP2, CSRNP1, CAPRIN2, SLC6A17, ECM1, GPR85, KIAA2012, ZNF597, TPH1, THRB, TIGD4, LIMD1, SNX33, MGAT5, WDR59, TSPAN5, IHO1, NFKBIL1, PCBP3, STRA6, NOSTRIN, ZNF697, PPFIBP1, FBF1, CALN1, BRINP3, TGFBR1, FAR2, ZNF618, COL9A1, TMPRSS12, SPATS2L, ACKR3, GRAMD4, PTCD3, MED7, TNP1, FAM177B, BANK1, HOXB13, PREX2, SLC15A1, PPIP5K1, FMO2, SET, RERE, CLIP1, IL24, PDCD11, MMADHC, CNOT4, SCN3B, FIGN, MAB21L3, AGO1, CFAP54, EPB41L2, APOBEC4, CAMK1G, RXFP3, RFC5, DZIP1L, IFI44, RETNLB, DHX29, DLG2, GZMK, KNL1, FGR, XRRA1, SCGB3A2, DNAH6, PLEKHA7, NOXRED1, RDH11, CLXN, CAMK2A, CFI, RIC8B, HSD17B2, GJD4, AKAP7, RLBP1, ATP6V1E2, BMP1, PATE1, RAB3GAP2, LYRM7, PAK1, MASP1, TREM1, FCGBP, TTC39A, CAPN13, RAB17, ARHGEF28, ASB5, FAM234A, NECAP1, CA9, ANKRD27, NRG4, ASCC2, HK2, LARP6, NCKAP5, VIT, TAF1D, ORC1, CCDC102B, TMEM170A, PIRT, CLDN11, FOSL1, KIF9, ANAPC15, PDGFRL, KRT36, LPIN1, ZNF550, VSIG10L2, NPFF, PUM2, AHCYL2, GRAMD2A, CHRM3, PLCD4, TOR3A, CABP1, CNOT7, JDP2, NELL2, USP28, EFHB, ARSJ, ABI3, ASB4, TNXB, SPIDR, PHOSPHO2, SPACA3, DEFB119, CDK8, RBM8A, MYLK4, MBNL1, CHD8, CLINT1, GRAP2, BLVRA, TP53BP1, POFUT4, TANC1, ATG9A, TRIT1, AAMDC, WFDC8, MMP26, LMLN, DNAH9, ECHDC1, LPAR3, PRIM2, TBC1D16, ARMC2, SEMA4B, ABCA1, ZHX2, CHAC1, KCTD4, EFCAB8, SLC37A2, CFAP57, SLC7A6, SPC25, TTPAL, MUCL1, STPG4, GPA33, RNF144B, GALK2, KRT76, AKAP3, BCL2L13, MCM6, EQTN, ASAP2, TMEM229B, MTERF2, CEP250, DNAJC6, EFCAB6, CSMD3, ASAP1, BLOC1S2, TRPC7, PIGB, FAM3B, TBX5, TMCO2, MARK2, DNAI2, GAK, CD36, TSSK4, CAPS2, MRPL14, GPAT2, TMEM174, ALPK1, MYOM2, FCAMR, FXYD4, LMO3, RSPO2, ITGAE, EDEM2, KPNA6, CCDC13, POMGNT2, EYA4, SELP, TRAF3IP3, NDUFA8, SLC22A6, IL23R, OSBPL11, HAO2, MRPS10, TRIM38, ZFAT, PLEKHG7, SIGLEC1, SCN8A, LCTL, SLC13A4, PKM, MUTYH, PTAFR, NDUFAF2, CFAP70, PPIH, PDE7B, VTI1A, DDX25, IFIH1, DSP, TBL2, DHDH, ZBED8, RAPGEF2, ATP5F1E, MSI2, CCDC179, APOH, MC3R, PSTPIP1, TAF5L, LTA, DDX60L, PRMT8, MS4A5, ITIH3, DCLK1, ADGRB3, IDS, TPM3, HAUS5, PLEKHG1, DGKD, SCNN1B, BCAS2, PLA2G2C, DPEP1, PCDH10, MKLN1, TRPM3, ASB15, SEMA6C, PRKAR1B, SMIM20, SH2D6, HMGCL, EDEM3, EPS8, CSTA, GLIPR1, PFKM, TTC23L, THSD7A, CLCA1, TOR1AIP1, LRSAM1, ZFYVE27, HIGD1C, LAMB4, NMI, CEP55, ATP5MG, ANKS3, CXCL2, TNRC6B, CYB5R5, KRT79, ELMO1, NPVF, PELP1, BDKRB1, PACC1, NRGN, LIPA, CDH3, DOCK4, RHOH, CA12, AKAP11, RAP1GAP2, CYP19A1, MRPL13, PLA2G2D, TRAF3IP2, KRR1, CIMAP3, TTLL5, GARNL3, TRMT9B, INTS9, DENND2A, TMEM62, DAAM2, HMGCS2, TIAM2, SLN, BTNL2, CYP2E1, VPS45, CXCR4, TNRC6A, GPR132, MORC1, BRF2, PTPN22, PARD3, GLE1, MTREX, ABHD12, FYN, TRNT1, SDR42E1, GPR75, CRB1, SPDEF, RAPGEF3, ACTN4, G2E3, PARP2, SNW1, MMP7, APPL2, ARHGEF10L, RAB39A, FSIP1, LUZP1, ATP5MC1, PITPNB, NHLH2, NUP35, GLP2R, RTF2, TGFBRAP1, TAS2R5, RALGAPA2, TBC1D8, ARL9, POLR1F, LEMD1, NEIL3, PPM1K, STK36, RABGEF1, SYS1, CHGB, RD3L, ID3, TLR4, MCMDC2, DIMT1, GPC5, MBOAT4, ARHGEF15, TLCD2, PPARGC1A, SLC5A7, PIH1D2, MAPK8IP3, CDIP1, HTR1D, IFNK, TSTD3P, HKDC1, GFPT1, SIDT1, ARHGEF37, STK4, SLC17A1, PPM1E, NUDT12, MAPKAP1, TNFRSF8, GOLGB1, ANKUB1, ODAD2, ANKRD11, HTR2B, ABHD6, JADE2, CEP192, NARS1, ACSBG1, AMBRA1, KCNIP1, TCF20, HECTD4, AARD, CCDC181, MYT1L, HIVEP2, S100A2, SCN7A, INPP1, FAM222B, WWOX, VPS37A, GNAT2, NLRP14, PRRC2C, SLC34A2, KCNE4, ARFIP2, TAS2R1, SUCLG2, AKAP9, NMNAT3, FTO, UEVLD, PRDM5, MTBP, GTF2A1L, LRRN4, FAM149B1, ELOF1, NCALD, INSIG2, TRIM34, SEC23IP, PDZD2, ADIPOR1, CRYBB1, PIGU, TPO, TNFSF8, HPF1, FAM13C, TNFSF4, ALG2, DCTN6, UCN3, PRTFDC1, SLC43A1, FYCO1, RBFOX1, LAMB2, ZSCAN20, ENTPD1, CMSS1, BORCS5, LDLRAD3, WDR7, AP1G1, COLEC10, MAP3K13, FOXP1, SRGAP3, FANCA, CCDC61, GRXCR1, ADIG, FMO3, YIPF5, GGA1, LRRN2, LRRC28, POC1A, RGS8, ALDH8A1, WASF3, SLC47A2, KCNIP3, SERPIND1, MGST2, OGA, APBB2, ADPRM, GARIN3, DIPK1A, CCHCR1, RXFP1, TNFRSF9, SCFD2, CYRIA, CD3E, MMS22L, ZNF385D, FILIP1L, IL7, GBP5, BLK, FASN, PPP4R3B, MS4A14, PIGR, ALKBH3, RNF212B, INIP, BDKRB2, CUZD1, TMEM258, CYP4X1, BCL9, FOLR1, TTI1, BOC, SEC23B, ATP10A, EMILIN3, KRT5, BBOX1, E2F6, KERA, CSMD1, TRIM36, ITGB3BP, SLC10A6, APTX, UBA5, TSEN2, MAB21L1, PDYN, ATP4B, HTR3A, SLC25A38, GABRR2, EXOC8, STRAP, EPX, MTMR10, RAB5A, NPY2R, ALG8, SH3PXD2A, PARM1, TBC1D22A, MKS1, CYTH1, ANKRD61, DHRS4, PCSK5, GPALPP1, OSBPL6, EDC3, SERPINB11, BTNL9, FRS2, RGS3, CD247, CLCN1, BBS9, ACTG2, FAM240A, SALL2, CSRNP2, PRDM2, SPAST, CYTH3, SIRPB2, ATP7B, DHRS12, NUF2, NWD2, PXT1, TMPRSS4, PARVG, NUMA1, PGPEP1, GALNT2, FAM162B, WWC2, FAT2, ATP2B2, PGM1, SDC2, MROH8, IGSF9B, GPR68, ZC3HAV1, AMOTL1, SMARCAL1, TECTB, FABP9, GREB1, GLIPR1L1, AGTRAP, SLC7A13, LRIT3, SLC4A4, KSR1, CDADC1, RASSF6, CLPSL1, ZNF648, STARD4, LGSN, ST6GAL1, NDUFAF7, SCN11A, ASGR2, DENR, RBBP9, MYT1, SREBF2, CIMIP2B, ZDHHC1, NXPH1, ADGRG7, ANGPTL7, MLLT10, RUBCN, DYNLRB1, P2RY14, SLC45A1, EPGN, MRPL27, KRT27, DAB2IP, DST, RINT1, ZKSCAN5, ANG, PRKAB1, DMTF1, ITGA3, TSFM, TXK, LPL, SLC67A2, HEATR9, DIS3L, RIC3, ANKRD33B, TMEM200A, RIT2, SLC38A11, CYB5R4, RPP30, GAS7, ENTPD6, QTRT2, CD86, DBF4B, PAXIP1, CFAP92, TMEM140, HELQ, WDR48, TMCC3, WDR19, PHYHIP, LNPK, SLC13A2, NRXN3, PNO1, CHRM5, LAPTM5, RPL10L, GRM1, MICAL3, OSBPL1A, PI16, KRT12, DEFB135, PIKFYVE, GFRA1, SS18L2, ADGRF5, ZNF112, S100A1, ZNF555, SLC24A3, PTN, SYNJ2, MAPK8IP2, RAB11FIP1, UPP2, SRP9, ATP2C1, TRMT10A, NOX4, SPRR4, KIRREL1, FAM227A, PSMB11, ACTR3B, PAQR8, ERICH3, ZNF821, DLD, FAM171B, FGGY, NLRP12, FAM43A, NEDD4L, RHCE, TRAPPC3L, PKIG, PIK3C2B, RBM47, CAVIN2, TAC1, TNFSF15, KRT3, OMD, ZNF565, LRFN2, TOP2A, NLRP10, PIK3AP1, SGIP1, MYO1B, TMEM91, PALD1, FREM1, LGALS8, OPALIN, RASGRP3, SLC6A9, CDCP1, DOK5, AQP11, TBC1D2, PLIN1, ITPR1, RTP2, COL15A1, CCDC192, ABCC5, ATG7, PRAG1, GRB10, DIS3L2, ARRB1, ACTA2, GPRC5C, ISX, SCAPER, TNFRSF1B, CLCC1, ASTN1, PHKG1, PRICKLE2, SPTBN2, ATG9B, COX18, NEK10, CASP4, MORN5, PCNX4, RNF125, AREL1, RAB27B, GRM7, FRMD4B, EVL, HMGB4, GGT7, CKAP2, FGF1, BCL7B, SEMA4D, COA6, SPATA22, USP45, SERINC1, TEX14, CHMP4B, ARG2, TRPM2, CTSK, LRRC72, ZNF488, TYR, CATSPERT, SORBS1, PLEKHA6, NAV2, SNRPA1, PMEPA1, MFAP3L, ADGRV1, SERPINI1, MMP1, TRERF1, HABP2, ETFRF1, MIMS1, NUP153, PLA2G2A, TBC1D31, GRIA2, COLQ, CEP152, LPAR5, ARHGAP11A, THSD4, DMP1, HTR1E, TTC32, SCHIP1, ATP6V0A1, CLK4, PLD5, NR0B2, DEFB4B, UBXN10, ARHGAP18, TBX18, DPH5, PAPPA2, GPAM, RHBDD1, OPCML, SNRPC, SSMEM1, TMEM154, INSYN2B, COA7, MRO, LYZL4, ADAMTS15, PRKD1, MEPE, TECPR2, WNT8B, TRIM6, CCKAR, OSBPL5, PLPBP, B3GNT2, TLCD4, ZNF322, ZC3H7B, ZNF567, CHCHD4, TMEM52B, ATP5MK, TIMM10, TLN2, GABRP, GCA, UBAP2, BTRC, FNDC9, ST3GAL6, KCNMB2, ZPBP, KIF26B, ANKFY1, LVRN, SECTM1, ANKZF1, P4HA3, CUBN, RABGAP1, IL10, LRIG2, NUBPL, PABIR1, MAD2L1, PLSCR5, CCNY, TPRKB, MITF, GCSAM, SLAMF7, RRS1, PITPNM2, RGS1, PDE4DIP, GPT2, GULP1, CASQ1, CD70, GSX2, SCP2D1, SPRED2, CBX5, PDE7A, STT3A, ANKRD34C, NNAT, WASHC3, TCERG1, TMEM150C, CHML, SPX, SIPA1L2, GPR65, MYC, TLR5, ZNF654, EIF1B, URM1, PGAP2, CNTN6, NLE1, ABCC12, MAML2, PDE4B, C1S, NXN, FCRLA, GRIK4, SUPT6H, CRIPT, KBTBD8, PRSS35, KIFC3, SORBS2, MYH13, C2, IDE, TRPV1, FABP7, GABRR1, RAB7B, POR, TMEM209, GSS, NCR3, ELP2, SASH1, BCL2L15, ERBIN, NCOA4, ZNF212, CLTC, PPP2R5E, CD200, C4BPA, BNIP3L, P2RX7, SOX6, COPA, PRLR, PTCH1, CSF3R, SETD5, CALHM5

Column: DataSheet1.xlsx-SuppTable_9-Gene_name
Caption: Click here for additional data file
Genes (65): SGCD, RET, ACTA1, SCPEP1, MAP3K4, PRMT3, FBXO31, NR3C2, PDRG1, ANKDD1A, NCAPD3, SEC63, ASTN1, ACAD8, MSI2, MITF, NUP133, ZC3H3, SKP1, AMBRA1, EEA1, FGF8, STXBP6, ABCB10, NID2, TCTN1, SLC43A1, VRK1, SEC24A, ARL6IP1, FANCA, NIPBL, KIT, ACSF3, PPM1D, KLHDC4, NINJ1, POP1, LMF1, JAM3, URB2, SOX9, IGSF9B, CDKL3, KCNK10, PAX3, SLC22A15, TCOF1, CRTC3, COMMD1, MAGOH, NT5DC2, PSMB7, ALDH1L2, SMG6, THYN1, IGSF3, GDNF, ASAP1, AKAP1, COIL, WASF3, STAB1, DNAH9, ALK

Column: DataSheet1.xlsx-SuppTable_10-Gene_name
Caption: Click here for additional data file
Genes (56): SLC22A15, MSI2, CRTC3, NID2, DNAH9, GRID1, AKAP1, MATN2, SOX9, IGSF3, NIPBL, DCC, VRK1, SMG6, FAF1, JAM3, SKP1, SLC43A1, PAX3, PRMT3, KIT, COIL, ZC3H3, RET, ALDH1L2, ACAD8, URB2, STXBP6, FOXJ3, LMF1, ABCB10, SCPEP1, MAGOH, PDE5A, FANCA, RHPN1, TCTN1, NUMB, BRAF, MITF, JPH3, CHD7, NINJ1, ANKDD1A, MAPK10, TRIO, ASTN1, NT5DC2, NCAPD3, NTM, ALK, EEA1, IGSF9B, SEC63, FGF8, FBXO31
